Paper: PMC9880519 (part 9 of 9)
Gene lists read by software from the paper's tables and supplementary files (Rummagene). Names were converted to human gene symbols, whatever the organism studied; row order is not kept.

Column: PUL2-13-e12191-s003.xlsx-Sheet1-Unnamed_706
Caption: their association with complicated COVID‐19 infection. The endophenotype‐associated genes can be found in File **S3**  Supporting information  Click here for additional data file
Genes (5): ALKBH5 CD1A FGL1 LMO1 STMN1

Column: PUL2-13-e12191-s003.xlsx-Sheet1-Unnamed_707
Caption: their association with complicated COVID‐19 infection. The endophenotype‐associated genes can be found in File **S3**  Supporting information  Click here for additional data file
Genes (5): C1QBP CNOT8 LBP NLRP1 SLC29A2

Column: PUL2-13-e12191-s003.xlsx-Sheet1-Unnamed_708
Caption: their association with complicated COVID‐19 infection. The endophenotype‐associated genes can be found in File **S3**  Supporting information  Click here for additional data file
Genes (5): FKBP5 ID3 IRS1 SMAD3 TNFRSF9

Column: PUL2-13-e12191-s003.xlsx-Sheet1-Unnamed_709
Caption: their association with complicated COVID‐19 infection. The endophenotype‐associated genes can be found in File **S3**  Supporting information  Click here for additional data file
Genes (5): AR CCL7 FGF1 SCN5A USP44

Column: PUL2-13-e12191-s003.xlsx-Sheet1-Unnamed_710
Caption: their association with complicated COVID‐19 infection. The endophenotype‐associated genes can be found in File **S3**  Supporting information  Click here for additional data file
Genes (5): BMPR1A FGF2 ITGAE NQO1 STAT3

Column: PUL2-13-e12191-s003.xlsx-Sheet1-Unnamed_711
Caption: their association with complicated COVID‐19 infection. The endophenotype‐associated genes can be found in File **S3**  Supporting information  Click here for additional data file
Genes (5): CADPS2 CCL8 EDN1 ITGAM TNFRSF13B

Column: PUL2-13-e12191-s003.xlsx-Sheet1-Unnamed_712
Caption: their association with complicated COVID‐19 infection. The endophenotype‐associated genes can be found in File **S3**  Supporting information  Click here for additional data file
Genes (5): ARL6IP6 BST2 FGFBP1 FN1 ITGB1

Column: PUL2-13-e12191-s003.xlsx-Sheet1-Unnamed_713
Caption: their association with complicated COVID‐19 infection. The endophenotype‐associated genes can be found in File **S3**  Supporting information  Click here for additional data file
Genes (5): ALDOB BST1 HSD17B10 ITGB2 UTS2R

Column: PUL2-13-e12191-s003.xlsx-Sheet1-Unnamed_714
Caption: their association with complicated COVID‐19 infection. The endophenotype‐associated genes can be found in File **S3**  Supporting information  Click here for additional data file
Genes (5): COG2 DARS1 IGF1R IMPA2 POU3F2

Column: PUL2-13-e12191-s003.xlsx-Sheet1-Unnamed_716
Caption: their association with complicated COVID‐19 infection. The endophenotype‐associated genes can be found in File **S3**  Supporting information  Click here for additional data file
Genes (5): CCNA2 FDXACB1 INSIG1 KLRK1 TNFRSF4

Column: PUL2-13-e12191-s003.xlsx-Sheet1-Unnamed_717
Caption: their association with complicated COVID‐19 infection. The endophenotype‐associated genes can be found in File **S3**  Supporting information  Click here for additional data file
Genes (5): CCR9 MAN2B1 PDX1 PRKAA2 TRPC5

Column: PUL2-13-e12191-s003.xlsx-Sheet1-Unnamed_718
Caption: their association with complicated COVID‐19 infection. The endophenotype‐associated genes can be found in File **S3**  Supporting information  Click here for additional data file
Genes (5): ITGA6 RNASEL SMPD2 UBD VAV3

Column: PUL2-13-e12191-s003.xlsx-Sheet1-Unnamed_719
Caption: their association with complicated COVID‐19 infection. The endophenotype‐associated genes can be found in File **S3**  Supporting information  Click here for additional data file
Genes (5): CXCR6 FOXP1 HSPBAP1 IRAK2 MCEMP1

Column: PUL2-13-e12191-s003.xlsx-Sheet1-Unnamed_720
Caption: their association with complicated COVID‐19 infection. The endophenotype‐associated genes can be found in File **S3**  Supporting information  Click here for additional data file
Genes (5): AGPAT1 ANXA7 ELF5 KIR2DS5 THEMIS

Column: PUL2-13-e12191-s003.xlsx-Sheet1-Unnamed_721
Caption: their association with complicated COVID‐19 infection. The endophenotype‐associated genes can be found in File **S3**  Supporting information  Click here for additional data file
Genes (5): AADAT BCL2L1 H2BC11 KIR3DL1 PPARGC1A

Column: PUL2-13-e12191-s003.xlsx-Sheet1-Unnamed_722
Caption: their association with complicated COVID‐19 infection. The endophenotype‐associated genes can be found in File **S3**  Supporting information  Click here for additional data file
Genes (5): ADAMTS13 ADARB1 BAX KIR3DL2 ZAP70

Column: PUL2-13-e12191-s003.xlsx-Sheet1-Unnamed_723
Caption: their association with complicated COVID‐19 infection. The endophenotype‐associated genes can be found in File **S3**  Supporting information  Click here for additional data file
Genes (5): CHIT1 DRD2 KIR3DS1 NCR1 WSB1

Column: PUL2-13-e12191-s003.xlsx-Sheet1-Unnamed_724
Caption: their association with complicated COVID‐19 infection. The endophenotype‐associated genes can be found in File **S3**  Supporting information  Click here for additional data file
Genes (5): CHRM1 IFT57 KIR2DL3 RWDD2B STK11IP

Column: PUL2-13-e12191-s003.xlsx-Sheet1-Unnamed_725
Caption: their association with complicated COVID‐19 infection. The endophenotype‐associated genes can be found in File **S3**  Supporting information  Click here for additional data file
Genes (5): HDAC4 KIR2DL4 KLF2 LIMK1 SRSF8

Column: PUL2-13-e12191-s003.xlsx-Sheet1-Unnamed_726
Caption: their association with complicated COVID‐19 infection. The endophenotype‐associated genes can be found in File **S3**  Supporting information  Click here for additional data file
Genes (5): CCL26 ELL3 JUN NFIA VCL

Column: PUL2-13-e12191-s003.xlsx-Sheet1-Unnamed_727
Caption: their association with complicated COVID‐19 infection. The endophenotype‐associated genes can be found in File **S3**  Supporting information  Click here for additional data file
Genes (5): EPHX1 EREG IFI30 MIA3 NRG1

Column: PUL2-13-e12191-s003.xlsx-Sheet1-Unnamed_728
Caption: their association with complicated COVID‐19 infection. The endophenotype‐associated genes can be found in File **S3**  Supporting information  Click here for additional data file
Genes (5): ADCK1 CD96 CDK7 CTBP2 KCNG1

Column: PUL2-13-e12191-s003.xlsx-Sheet1-Unnamed_729
Caption: their association with complicated COVID‐19 infection. The endophenotype‐associated genes can be found in File **S3**  Supporting information  Click here for additional data file
Genes (5): IL6R KCNJ5 SCAPER TRIB1 TRIM26

Column: PUL2-13-e12191-s003.xlsx-Sheet1-Unnamed_730
Caption: their association with complicated COVID‐19 infection. The endophenotype‐associated genes can be found in File **S3**  Supporting information  Click here for additional data file
Genes (5): ARSK CDKN1B KCNJ11 PLD2 SCG2

Column: PUL2-13-e12191-s003.xlsx-Sheet1-Unnamed_731
Caption: their association with complicated COVID‐19 infection. The endophenotype‐associated genes can be found in File **S3**  Supporting information  Click here for additional data file
Genes (5): CCL5 CDKN2B KDR NCR3 TRPA1

Column: PUL2-13-e12191-s003.xlsx-Sheet1-Unnamed_732
Caption: their association with complicated COVID‐19 infection. The endophenotype‐associated genes can be found in File **S3**  Supporting information  Click here for additional data file
Genes (5): CCL2 CDKN1A EEF2K IKBKB KIR2DL1

Column: PUL2-13-e12191-s003.xlsx-Sheet1-Unnamed_733
Caption: their association with complicated COVID‐19 infection. The endophenotype‐associated genes can be found in File **S3**  Supporting information  Click here for additional data file
Genes (5): GPRC5B ITGB6 SIGLEC16 TNFRSF17 TNIP1

Column: PUL2-13-e12191-s003.xlsx-Sheet1-Unnamed_734
Caption: their association with complicated COVID‐19 infection. The endophenotype‐associated genes can be found in File **S3**  Supporting information  Click here for additional data file
Genes (5): BRAF IKZF1 ITPR2 NINJ1 WDR12

Column: PUL2-13-e12191-s003.xlsx-Sheet1-Unnamed_735
Caption: their association with complicated COVID‐19 infection. The endophenotype‐associated genes can be found in File **S3**  Supporting information  Click here for additional data file
Genes (5): ADA CDH17 IVD PRDX1 SEMA4G

Column: PUL2-13-e12191-s003.xlsx-Sheet1-Unnamed_736
Caption: their association with complicated COVID‐19 infection. The endophenotype‐associated genes can be found in File **S3**  Supporting information  Click here for additional data file
Genes (5): CD47 CDH3 GRPR JAK1 MAP4K2

Column: PUL2-13-e12191-s003.xlsx-Sheet1-Unnamed_737
Caption: their association with complicated COVID‐19 infection. The endophenotype‐associated genes can be found in File **S3**  Supporting information  Click here for additional data file
Genes (5): ACADM FAH SETMAR STX4 ZPBP2

Column: PUL2-13-e12191-s003.xlsx-Sheet1-Unnamed_738
Caption: their association with complicated COVID‐19 infection. The endophenotype‐associated genes can be found in File **S3**  Supporting information  Click here for additional data file
Genes (5): IGF1 LIF NTAN1 SUN1 WNT7A

Column: PUL2-13-e12191-s003.xlsx-Sheet1-Unnamed_739
Caption: their association with complicated COVID‐19 infection. The endophenotype‐associated genes can be found in File **S3**  Supporting information  Click here for additional data file
Genes (5): CMKLR1 IFNA17 NOX1 RHPN2 SERPINB9

Column: PUL2-13-e12191-s003.xlsx-Sheet1-Unnamed_740
Caption: their association with complicated COVID‐19 infection. The endophenotype‐associated genes can be found in File **S3**  Supporting information  Click here for additional data file
Genes (5): CYTH3 HMGB1 IFNB1 LTB4R POU1F1

Column: PUL2-13-e12191-s003.xlsx-Sheet1-Unnamed_741
Caption: their association with complicated COVID‐19 infection. The endophenotype‐associated genes can be found in File **S3**  Supporting information  Click here for additional data file
Genes (5): ABCC2 COQ3 GAB2 HLA-DMB IKBKB

Column: PUL2-13-e12191-s003.xlsx-Sheet1-Unnamed_742
Caption: their association with complicated COVID‐19 infection. The endophenotype‐associated genes can be found in File **S3**  Supporting information  Click here for additional data file
Genes (5): C1QC CHRM3 COL8A1 IGF1R PSG5

Column: PUL2-13-e12191-s003.xlsx-Sheet1-Unnamed_743
Caption: their association with complicated COVID‐19 infection. The endophenotype‐associated genes can be found in File **S3**  Supporting information  Click here for additional data file
Genes (5): CHRNA3 E2F3 IGF2 NPR3 TTR

Column: PUL2-13-e12191-s003.xlsx-Sheet1-Unnamed_744
Caption: their association with complicated COVID‐19 infection. The endophenotype‐associated genes can be found in File **S3**  Supporting information  Click here for additional data file
Genes (5): CHRNA5 CLEC3B IGF2R NFIB RELT

Column: PUL2-13-e12191-s003.xlsx-Sheet1-Unnamed_745
Caption: their association with complicated COVID‐19 infection. The endophenotype‐associated genes can be found in File **S3**  Supporting information  Click here for additional data file
Genes (5): ACADS IL22RA2 NREP PF4 PTK2

Column: PUL2-13-e12191-s003.xlsx-Sheet1-Unnamed_746
Caption: their association with complicated COVID‐19 infection. The endophenotype‐associated genes can be found in File **S3**  Supporting information  Click here for additional data file
Genes (5): ENO1 IL6ST LTF PARP10 SLC5A11

Column: PUL2-13-e12191-s003.xlsx-Sheet1-Unnamed_747
Caption: their association with complicated COVID‐19 infection. The endophenotype‐associated genes can be found in File **S3**  Supporting information  Click here for additional data file
Genes (5): BTN2A2 COL4A1 IL1RAP PRELP TMBIM1

Column: PUL2-13-e12191-s003.xlsx-Sheet1-Unnamed_748
Caption: their association with complicated COVID‐19 infection. The endophenotype‐associated genes can be found in File **S3**  Supporting information  Click here for additional data file
Genes (5): CEACAM6 COL4A2 IL2RA SF1 TBX2

Column: PUL2-13-e12191-s003.xlsx-Sheet1-Unnamed_749
Caption: their association with complicated COVID‐19 infection. The endophenotype‐associated genes can be found in File **S3**  Supporting information  Click here for additional data file
Genes (5): CEACAM3 DIPK2A DPPA2 IL15RA RBM45

Column: PUL2-13-e12191-s003.xlsx-Sheet1-Unnamed_750
Caption: their association with complicated COVID‐19 infection. The endophenotype‐associated genes can be found in File **S3**  Supporting information  Click here for additional data file
Genes (5): COL13A1 IL9 IRF8 SLC48A1 SMO

Column: PUL2-13-e12191-s003.xlsx-Sheet1-Unnamed_751
Caption: their association with complicated COVID‐19 infection. The endophenotype‐associated genes can be found in File **S3**  Supporting information  Click here for additional data file
Genes (5): ADM AQP2 IL6ST SORL1 ST8SIA1

Column: PUL2-13-e12191-s003.xlsx-Sheet1-Unnamed_752
Caption: their association with complicated COVID‐19 infection. The endophenotype‐associated genes can be found in File **S3**  Supporting information  Click here for additional data file
Genes (5): ADORA1 HSPA2 METTL13 PAX5 ZFPM2

Column: PUL2-13-e12191-s003.xlsx-Sheet1-Unnamed_753
Caption: their association with complicated COVID‐19 infection. The endophenotype‐associated genes can be found in File **S3**  Supporting information  Click here for additional data file
Genes (5): ADORA3 DOCK7 HSPA4 ITFG2 LIPG

Column: PUL2-13-e12191-s003.xlsx-Sheet1-Unnamed_754
Caption: their association with complicated COVID‐19 infection. The endophenotype‐associated genes can be found in File **S3**  Supporting information  Click here for additional data file
Genes (5): CIB1 CPT1A HSPA5 KIAA0930 POLR3F

Column: PUL2-13-e12191-s003.xlsx-Sheet1-Unnamed_755
Caption: their association with complicated COVID‐19 infection. The endophenotype‐associated genes can be found in File **S3**  Supporting information  Click here for additional data file
Genes (5): HSPB2 PPP2R3C SLC35F6 TIRAP TRPM3

Column: PUL2-13-e12191-s003.xlsx-Sheet1-Unnamed_756
Caption: their association with complicated COVID‐19 infection. The endophenotype‐associated genes can be found in File **S3**  Supporting information  Click here for additional data file
Genes (5): APCS GSTCD RAB24 TMEM87B TSG101

Column: PUL2-13-e12191-s003.xlsx-Sheet1-Unnamed_757
Caption: their association with complicated COVID‐19 infection. The endophenotype‐associated genes can be found in File **S3**  Supporting information  Click here for additional data file
Genes (5): ADAM12 F3 HPS1 IRF6 PTGDR2

Column: PUL2-13-e12191-s003.xlsx-Sheet1-Unnamed_758
Caption: their association with complicated COVID‐19 infection. The endophenotype‐associated genes can be found in File **S3**  Supporting information  Click here for additional data file
Genes (5): ABCB1 HYAL1 MUC3A NRIP1 SLC39A3

Column: PUL2-13-e12191-s003.xlsx-Sheet1-Unnamed_759
Caption: their association with complicated COVID‐19 infection. The endophenotype‐associated genes can be found in File **S3**  Supporting information  Click here for additional data file
Genes (5): CA12 CASP2 HLA-F IFIT3 TBX20

Column: PUL2-13-e12191-s003.xlsx-Sheet1-Unnamed_760
Caption: their association with complicated COVID‐19 infection. The endophenotype‐associated genes can be found in File **S3**  Supporting information  Click here for additional data file
Genes (5): AIM2 CAD HLA-C PARP12 SLC35F6

Column: PUL2-13-e12191-s003.xlsx-Sheet1-Unnamed_761
Caption: their association with complicated COVID‐19 infection. The endophenotype‐associated genes can be found in File **S3**  Supporting information  Click here for additional data file
Genes (5): CD44 CD55 HLA-DRA MT3 NEIL1

Column: PUL2-13-e12191-s003.xlsx-Sheet1-Unnamed_762
Caption: their association with complicated COVID‐19 infection. The endophenotype‐associated genes can be found in File **S3**  Supporting information  Click here for additional data file
Genes (5): FFAR3 FOXA2 IFT52 LRRC8B MCPH1

Column: PUL2-13-e12191-s003.xlsx-Sheet1-Unnamed_763
Caption: their association with complicated COVID‐19 infection. The endophenotype‐associated genes can be found in File **S3**  Supporting information  Click here for additional data file
Genes (5): CASP4 HNF4A MOCOS RAPGEF2 TNFRSF13B

Column: PUL2-13-e12191-s002.xlsx-PBMCs-COVID-19-PAH-up-PBMC
Caption: differentially expressed genes in PAH using the microarray data from lung tissues 32 (Figure **S2**)  Supporting information  Click here for additional data file
Genes (171): ABCC4 ADIPOR1 ALOX12 ANK1 ANXA4 APOBEC3A APOBEC3B AQP10 AQP9 ARHGEF12 ARHGEF37 ASF1B ASPM ATP6V1D AURKA B4GALT5 BBOF1 BLVRB CCNB2 CCR1 CD58 CDC34 CDK5 CLEC1B CTNNAL1 CTSL DLGAP5 DRAM1 DSE E2F2 EGF EIF2AK1 EMC3 ENDOD1 EPHB2 EPSTI1 ETFA FAH FAR2 FAXDC2 FBXO6 FBXO7 FCER1G FHL2 FKBP1B FNBP1L GABARAPL2 GAS2L1 GATA1 GK GLRX5 GMPR GP1BA GRB10 HEMGN HERC5 HMBS IDH1 IFI27 IFI35 IFI44 IFI44L IFI6 IFIT1 IFIT3 IFITM2 IFITM3 IFNGR2 IGF2BP2 IL10RB IL1R2 IRF7 ITGA2B KANK2 KLF1 LCN2 LGALSL LHFPL2 LMNB1 LXN LYL1 MAP2K3 MELK MGLL MITF MKI67 MPP1 MRPS18C MS4A4A MT2A MTHFD2 MX1 MYL9 MYO10 NCF4 NDUFAF1 NDUFB3 NEXN NMI NREP OAS3 OASL OSBP2 PARP9 PARVB PCSK6 PCTP PDCD10 PDLIM7 PI4K2B PIGB PLSCR1 POLR2E PRDX1 PRDX3 PROS1 RAB1A RAB1B RAB32 RAPH1 RHD RHOU RNASE1 RSAD2 RSPH9 SAP30 SEC14L1 SERPING1 SIGLEC1 SLC14A1 SLC25A37 SLC25A39 SLC48A1 SLC6A8 SPATS2L SPTB SPX SQLE SRA1 SRI STOM STRADB TAL1 TANGO2 TAX1BP3 TESC TFDP1 TGFB1I1 TGM2 TJP2 TM9SF1 TMCC2 TMEM200A TMEM40 TMT1B TNS1 TPM1 TRIM25 UBE2L6 VSIG4 VWA5A WBP2 WIPI1 XAF1 XK YBX3 YIPF3 YIPF6 YWHAG YWHAH ZDHHC16

Column: PUL2-13-e12191-s002.xlsx-PBMCs-COVID-19-PAH-down-PBMC
Caption: differentially expressed genes in PAH using the microarray data from lung tissues 32 (Figure **S2**)  Supporting information  Click here for additional data file
Genes (195): ABCB1 ACVR1C AK5 ALDOC ALMS1 ANAPC1 ANKRD44 ANO9 APEX1 ARHGEF18 ARHGEF9 ARMCX5 ATG16L1 ATM AXIN2 B3GLCT BBS4 BBS9 BCKDHB BCL9L BRWD1 CAPN7 CASK CBFA2T2 CD247 CELA1 CEP120 CEP85L CNNM3 COLQ COX19 CREBZF CTSF CUL4B CXCR5 D2HGDH DBP DCUN1D4 DDHD2 DDX6 DGKA DHRS3 DIDO1 DIP2A DNMT3A DSC1 DUS3L EDAR EIF3L EIF4B ELP2 ENOSF1 EPHA4 EPHX2 ETS1 EVL FBXO11 FMNL3 GKAP1 GRAP HERPUD2 HIP1R HOOK1 HP1BP3 ID3 IKZF1 IL21R IL23A IL2RB INTS6 JADE1 KANSL1 KIF5C KLHL3 KLRK1 KPNA5 LANCL1 LRCH1 LRIG1 LTBP3 LY9 MALT1 MAML2 MAN1C1 MDM4 MID2 MLLT6 MTX3 MYBL1 MYO9A NDRG2 NLE1 NOG NR3C2 NRF1 NT5E NUBPL OBSCN OTUD4 P2RY8 PACS1 PARP16 PCYOX1 PHC1 PHLDB3 PHLPP2 PIKFYVE PITPNC1 PLA2G6 PLCG1 PLEKHG4 PLXNA3 POLR1C PPM1B PPP1R16B PPRC1 PRKCH PRKRIP1 PRMT2 PRPF38A PTPN4 RAB11FIP4 RHOH RNF166 RNF216 RNF38 RORC RPL3 RPRD2 RPTOR RSAD1 RUNX2 S1PR1 SARM1 SCAF8 SCAI SCMH1 SEMA4F SETD2 SH3YL1 SLC25A42 SLC29A2 SLC30A4 SLC41A1 SLC7A6 SNPH SPATA13 STXBP5 SUPT20H TARDBP TBC1D10C TCF7 TGFBR2 THADA TMEM243 TMEM8B TMIGD2 TNRC6B TRERF1 TSGA10 TTC39B TUBGCP6 TXK UBASH3A UFM1 UNC119B UNKL URGCP USP13 VWA8 WDR33 WDR86 WDR89 YLPM1 ZBTB20 ZBTB4 ZCWPW1 ZFP36L2 ZHX2 ZIK1 ZNF160 ZNF324 ZNF331 ZNF346 ZNF416 ZNF417 ZNF432 ZNF529 ZNF600 ZNF75A ZNF766 ZNF786 ZNF805 ZNF93 ZSCAN25

Column: PUL2-13-e12191-s002.xlsx-PBMCs-COVID-19-down-PAH-up-PBMC
Caption: differentially expressed genes in PAH using the microarray data from lung tissues 32 (Figure **S2**)  Supporting information  Click here for additional data file
Genes (30): CD1A CHST7 DCAF10 FBXO30 FILIP1L GCH1 GID4 IRF2 KCTD11 KIAA0232 KMO LYSMD2 LYST MOB3C MTMR3 NABP1 NOTCH2 NSUN4 P2RY13 PCMTD1 PSEN1 RAB11FIP1 RNF185 SIGLEC5 SLAMF8 SLC25A44 STAM2 TBC1D2B TMEM154 WSB1

Column: PUL2-13-e12191-s002.xlsx-PBMCs-COVID-19-up-PAH-down-PBMC
Caption: differentially expressed genes in PAH using the microarray data from lung tissues 32 (Figure **S2**)  Supporting information  Click here for additional data file
Genes (51): ANKRD39 AQP3 BCL7C CACYBP CD320 DAP3 DAZAP1 DNAJC9 EBPL EIF3G EIF3K ERGIC3 FKBP11 HERC2 HMGA1 HMGB1 LSM7 LYAR MAGED1 MBIP MMAB MRPL10 MRPL55 MRPL9 MRPS15 NDUFB8 NFU1 NHP2 NOL7 PEX39 PHB2 POLR2I RABGGTB RAD51C RNPS1 RPL27 RPL35 RPL38 RPS9 RPUSD2 SEC63 SFXN1 SSR2 TECR TMEM97 TNFRSF13B TRAF3IP2 TSR3 TUFM USE1 UXT

Column: PUL2-13-e12191-s002.xlsx-Lung_tissue-COVID-19-PAH-up-Lung
Caption: differentially expressed genes in PAH using the microarray data from lung tissues 32 (Figure **S2**)  Supporting information  Click here for additional data file
Genes (117): ABLIM3 ACAD11 ACKR3 ACOX2 ACTN2 ADAT2 AIG1 ANKRD37 ATRNL1 BCL2L11 BTAF1 C3 C5 C8B CAPRIN2 CCDC14 CDC14B CDH2 CEP95 CFH CFHR1 CHKA CLDN2 CMYA5 COL18A1 COLEC10 COLEC11 CPB2 CPNE5 CRHBP CXCL12 CYP2C19 DDC DECR1 DENND5B DTNA ECHDC2 EFNA1 ELOVL2 ELP2 EMSY EPHX2 ERO1B ERRFI1 F11 FAM110B FAT1 FNBP4 GAMT GNAO1 GPC6 GPR155 GRB10 HAAO HGF HIBADH HTRA1 ID2 IGF1 IGFBP4 IL32 INSR IYD KANK1 LONP2 MACO1 MAN2A1 MASP1 MBNL2 MICAL3 MICU3 MIMS1 MST1 MYO1E MYRIP NMT2 NR1D2 NT5E PBLD PCID2 PDE3A PDE8A PHKA1 PHLDB2 PKHD1 PLEKHA1 PPP2R1B PROS1 PTPN3 RBP5 RORA SCCPDH SCML1 SEC24B SEC31B SERPINE2 SIK3 SLC12A7 SLC23A2 SLC25A28 SLC2A4 SLC6A1 SMOC1 SMOX SOX6 SPATA6L SS18 STAB2 TBC1D2B TENM1 TMEM131L TP53INP1 TPD52L1 TRAF1 TSHZ2 WDR59 WWP1

Column: PUL2-13-e12191-s002.xlsx-Lung_tissue-COVID-19-PAH-down-Lung
Caption: differentially expressed genes in PAH using the microarray data from lung tissues 32 (Figure **S2**)  Supporting information  Click here for additional data file
Genes (114): AARD ACR ADCYAP1R1 AIF1 ALOX5AP ALPG ALPP ANP32B ANXA2 ARPC5 ASCL1 ATP6V1C2 B3GALNT1 BLVRA C16orf54 C22orf23 CA4 CACNA2D3 CAPG CASKIN2 CBFA2T3 CCDC124 CCDC187 CHAF1A CHIT1 CHRM1 CLTB COMMD8 CSTA CTSS CUEDC1 CXCR2 CYBB CYP19A1 DLK2 DNASE2B DOK2 DUSP18 EFHD2 EPHB6 FAM107A FAR2 FBN2 FOXF1 FUT1 GALNT13 GATA2 GIMAP6 GM2A GPNMB GPR15 HIRIP3 HMGA1 HMGB2 IFT57 IGSF6 ILDR1 IZUMO1 KRT4 LAMA5 LRRC18 LRRN4 MAP7D2 MRPS24 MS4A4A NES NHERF2 NKD1 NRARP PEG10 PHACTR3 PIGR PKN1 PLAC8 PLCD3 PLEKHB1 POLD1 POMC PPP1R14A PPT1 PRX PTPRS PYCARD RENBP RILPL2 RIMKLA RNASE6 RNF182 RPSA RRS1 RSPO1 RXRG S100A14 S100A4 SART1 SCNN1B SH2D3C SLC25A24 SLC39A8 SLC5A7 SOSTDC1 ST14 TFEC TINAGL1 TREM2 TWF2 TYRO3 UNC93B1 VAT1 WFDC12 YJU2 ZBTB7C ZCCHC3 ZNF385A

Column: PUL2-13-e12191-s002.xlsx-Lung_tissue-COVID-19-down-PAH-up-Lung
Caption: differentially expressed genes in PAH using the microarray data from lung tissues 32 (Figure **S2**)  Supporting information  Click here for additional data file
Genes (254): ABCG2 ACADL ADCYAP1 ADD2 ADGRV1 AGRN AHCYL2 AIF1L ANK2 ANKRD29 APLP1 AREG ARNT2 BEX1 BEX4 BEX5 BMP1 BMP3 BMP5 BMP6 BRINP3 BTG2 CADM1 CADPS CALB2 CASP12 CCDC102A CCDC8 CCL21 CCR4 CCSER1 CD69 CD74 CD9 CDCA7 CDK15 CDON CFD CKB CLDN18 CLEC11A CLIC3 CNN1 CNTN1 COL4A3 COL4A4 CRIP1 CST5 CTSG CYGB CYSLTR2 CYTH3 DACT2 DAPK2 DBN1 DCN DDAH2 DENND2A DEPP1 DLC1 DLG5 DOK6 DPT DPYSL3 EDIL3 EDN1 EDNRA EFS EGR1 ENPP2 ETV5 FABP4 FAM13C FAM184A FAT3 FBLN2 FBN3 FCER1A FGF1 FGF14 FGFR2 FGL2 FILIP1L FRAS1 FRZB FZD1 FZD7 GAS6 GCSAML GGA2 GJA1 GLT8D2 GNG11 GPA33 GPC3 GPR161 HAS2 HBA2 HBB HDC HIC1 HLA-DOA HLA-DPA1 HLA-DPB1 HLA-DQA2 HLA-DQB2 HLA-DRA HMGCLL1 HOXD9 HPCAL4 HPGDS HUNK ID4 IGSF3 IL17RD IL17RE INSC ISLR ITGB6 ITM2A JUN KCNA3 KCNN3 KCNS3 KIF7 KIT KLK7 LAMA3 LAYN LGALSL LIMCH1 LRP4 LRRC36 LRRTM4 LTBP2 LTBP3 LTBP4 LTC4S MALL MB21D2 MCOLN3 MEGF11 MEGF6 MFAP4 MGP MME MOB3B MS4A2 MTCL1 MTURN MYH10 NCKAP5 NDN NFE2L3 NRXN3 NXN NXPH3 OASL OLFML3 OLR1 P2RY14 P3H2 PAQR5 PAQR7 PBXIP1 PCDH15 PCDHB2 PCOLCE2 PDE5A PDGFA PGM5 PGR PI16 PLAC9 PLCB4 PLCE1 PLPPR4 PLXDC2 PMEPA1 PPP1R16B PREX2 PRKCQ PRKG1 PROCR PRRT2 PRSS12 PTGER4 RAB23 RASEF RASSF8 REM1 RERG RFTN2 RGS1 RGS5 RGS6 RHOBTB1 RHOH RHOJ ROBO2 RPL34 RPS6KA5 SCARA3 SCARA5 SCN4B SEMA3C SEMA6D SFRP1 SFTPC SGCG SH3GL2 SIGLEC6 SLC18A2 SLC22A17 SLIT3 SMAD9 SOCS2 SSPN ST8SIA1 SYTL3 TCEAL7 TCF21 TLE2 TMEM132D TMEM243 TMEM255A TMEM54 TMEM98 TNR TNXB TOMM7 TPPP TPPP3 TPSB2 TRAPPC6A TRIL TRPC6 TSC22D1 TSPAN2 TSPOAP1 TWSG1 TYRP1 UPK3B VASH1 VIM VSIG2 VWA2 WIF1 ZDHHC15 ZNF423 ZNF483 ZNF704 ZNF711 ZSCAN18

Column: PUL2-13-e12191-s002.xlsx-Lung_tissue-COVID-19-up-PAH-down-Lung
Caption: differentially expressed genes in PAH using the microarray data from lung tissues 32 (Figure **S2**)  Supporting information  Click here for additional data file
Genes (240): AASS ABAT ABCA1 ABCB6 ABHD4 ACAD8 ACADSB ACAT2 ACP2 ACSS2 ADAMTS2 AFMID AGL AGTR1 AIFM1 AIMP2 AKR1C2 AKR1C3 ALDH1L1 ALDH4A1 ALDH6A1 ALDOC ALG3 AMDHD1 AMPD3 AMPH ANPEP APBB1IP AQP9 ARG1 ASAH2B ASGR2 BCL6 BDH1 BPHL C1R C1RL C4BPB C5orf22 CD14 CD177 CD1D CDA CEACAM1 CEBPG CFB CHDH CHPT1 CHST15 CIDEB CLCN6 CLDN12 CLPTM1L CNOT11 COX10 COX5A CPNE8 CPT2 CYP1A1 CYP2A6 CYP8B1 DCLRE1A DCXR DHCR7 DHRS13 DHTKD1 DLAT DYSF EBP ELOVL6 ENTPD5 ENTR1 ERG28 ERGIC1 F5 FADS1 FADS2 FAH FAHD1 FCN2 FDPS FGL1 FLVCR2 GABRR2 GAPDH GCLC GCLM GIT2 GLT1D1 GMPPA GOLGA5 GRINA GSTZ1 GTF3A HADH HAL HAMP HEBP2 HHEX HMBOX1 HMGCL HMGCR HMGCS1 HPR HS3ST3B1 HYAL1 IDE IDH1 IFITM2 IL15RA IL17RB IL1R2 INSIG1 ITIH3 KCNE1 KCTD21 KYAT3 LACTB2 LCN2 LDHA LGALS8 LILRB5 LRRC39 LSS LTB4R MAB21L3 MAPK14 MARVELD2 MDH2 MGAT4B MGST1 MMAB MMACHC MMP8 MOCOS MPC1 MRPL35 MRPL37 MRPS35 MSRB1 MT-ATP6 MT-CO1 MT-CYB MT-ND4 MTCH2 MTFR1 MTIF2 MTMR4 MTSS1 MVK MYBPC1 MYO7A NCR3LG1 NLN NQO2 NRBF2 NSDHL NUDT13 NUDT5 OPLAH ORM1 OSGIN1 OXA1L P4HB PCCB PCK2 PCYT2 PDSS1 PFKFB4 PGK1 PI3 PIK3AP1 PLA2G12B PON1 PON2 PPM1L PRDX3 PSAT1 PTGR1 PTS PYGL RIDA RIPOR3 SAA1 SAA2 SAA4 SARDH SC5D SDHB SEPHS2 SFXN4 SHMT1 SHMT2 SHTN1 SIGLEC10 SIRPA SLC22A1 SLC25A1 SLC25A20 SLC26A6 SLC27A4 SLC35B1 SLC35C1 SLC35G1 SLC38A4 SLC38A7 SLC9A8 SMPD1 SMPDL3A SNTB1 SORL1 SPATA25 SPRYD4 SREBF1 STAB1 STEAP3 SULT1B1 SUPT7L TACO1 TBC1D8 TIGD2 TM4SF4 TMBIM6 TMEM184A TMEM33 TMEM38A TMEM45B TMEM69 TMEM82 TMEM97 TMT1B TRUB2 TST TTPAL TUBG1 UBE2T UBE4A WIPI1 XPOT YIPF1
